Source: Rummagene, which extracts columns of genes from supplementary tables. Genes are given as human symbols even where the study used another organism, and not in the table's order.

Genes (73): MTOR, BCL2L1, MTHFR, FMR1, TP53, EGFR, CYP1B1, NPPB, GHRL, MIF, NLRP1, ADAM22, PTGS2, AHI1, PNKP, UCP2, RIGI, F2, HNRNPK, FGG, NOG, SLC3A1, TCHH, SLC36A2, SBF2, XRCC3, MEFV, IL1B, RAF1, OGG1, CACNA1H, RBM28, KRTAP17-1, ETFA, CDKAL1, SH2D1A, IL6, DMGDH, SCARB1, GJD2, GJC2, TSPAN8, PDE4D, PON1, ADAMTSL4, HSD11B1, CASP3, TCIRG1, PLP1, OCRL, HMOX1, SERPINA1, NOS1, MYOZ1, PIP4K2A, CXCL8, PANK2, PRPS1, CARD8, ADAM10, F5, PITX3, IGF1, MKI67, DUX4, TBCE, CYP3A4, NFKB1, SLC11A2, SELP, MMP2, SCO2, RUNX1
Column: 1471-2105-13-156-S4.xlsx-PubMed_Queried_Diseases-Unnamed_58
Caption: Additional file 4Table S1  Click here for file

Genes (76): FCGR2A, STK11, CC2D1A, PRKCD, CYBB, TBC1D16, TGM1, ALOX12, TGFB3, GAB2, DBH, SLC19A3, MTNR1A, TP53, IL2, APEX1, JAG2, MIF, GFM1, IL10, HTR3A, POLD1, AFF3, C5, ESR2, GH1, CLSPN, CACNA1S, PTH, IRS2, SLC19A1, NPPA, TLR2, SPARC, NR3C2, ANXA5, NBN, MECOM, TYMS, IL4, TNF, FMR1, BSG, GUCA1B, EDN1, CDKN1B, PHYH, WHRN, PTTG1, CARD14, F5, TRAF1, MMP9, HFE, SMARCA4, NDUFAF2, NEFM, RASGRF1, STAT3, GLDC, MET, CDC123, APBB1, TRPS1, SPP1, MT-ND1, AR, ALDH16A1, MYC, HCRTR2, EPHX1, RELA, ICAM1, TUSC3, PLAT, MMP2
Column: 1471-2105-13-156-S4.xlsx-PubMed_Queried_Diseases-Unnamed_59
Caption: Additional file 4Table S1  Click here for file

Genes (75): KISS1, ADAMTS9, WWP1, SMC1A, ERBB3, FGFR1, ATXN3, BFSP2, INSL3, EYA1, PDE8B, AKR1B1, PDX1, BTNL2, HLA-G, SLC2A1, CH25H, RTN4, MCL1, MTNR1B, TPI1, KRT16, IGFALS, ATL1, SULT1A1, CD209, VCX3A, SAG, CXCL12, MID1, GABRB1, CYP2E1, NCOA3, APP, CD36, SCN2A, POLK, SFTPC, AGT, NAT1, CDK5, CCL2, ZEB1, OTX2, VEGFC, PCNA, KRAS, TNFRSF1A, TRIM32, CCN2, F7, PIGA, PRKN, EDN1, EDNRA, BIN1, CCR3, PLOD1, PRPH, BDNF, IL2RA, OPHN1, SPP1, OLR1, GHRL, HNRNPU, PGRMC1, KCNN3, SPATA7, ELANE, ACE2, PAX6, KCNV2, SIRT1, CCND1
Column: 1471-2105-13-156-S4.xlsx-PubMed_Queried_Diseases-Unnamed_60
Caption: Additional file 4Table S1  Click here for file

Genes (73): IL1RN, MUC1, IL17B, BIRC5, CCT5, NEXN, SPINK5, HAMP, BCL11A, HTT, CHMP2B, SOX6, MT-CO2, HLA-A, ADAMTS9, ACTC1, PRDX5, KCNE5, SMN2, TGFB1, HNF1B, PRKDC, IL2RG, AQP1, INSIG2, ADRA2C, BCL2, TLR9, GSTM1, SIAH1, CACNA1F, IL4, ASCL1, AGER, CYP27A1, CFTR, MAPK1, PPARA, HMOX1, CATSPER4, TJP1, SMARCA2, ERBB2, CCR5, HGF, UBE3A, NHERF1, GABRB3, HOXB1, ARX, CXCL12, CYP2A6, ANGPT1, SLC25A19, CNGB3, CASP3, F9, SYNE1, SCARB1, SLC6A4, IL1B, MPO, ID1, FGF2, FOXP1, AP1S1, ENG, NAT2, PRR20A, HFE, ELP3, IL1R1, OLFM3
Column: 1471-2105-13-156-S4.xlsx-PubMed_Queried_Diseases-Unnamed_61
Caption: Additional file 4Table S1  Click here for file

Genes (77): MMP1, GBA1, EGFR, IGF1, MMP2, SGCE, ABCC2, HLA-DQB1, APTX, TTF1, ZEB2, MYH7B, LGALS2, PMM1, IL22, SMN1, DEFB103B, F2R, PDCD6IP, TTBK2, PPARG, ERCC5, C4BPA, TYRO3, EGR2, DLX6, EDN1, IL10, STAT6, ADRB3, TIMP3, PLAGL2, SFTPD, SLC6A4, DPYD, TFAM, CRP, TLR2, TAAR6, PLAU, GNA12, PAX3, PPARGC1A, ZNF592, DRD2, CHRNA3, PTEN, MAP2K1, SEC23B, ATN1, IL1B, AGTR1, TGFBR2, NXNL1, SEMA5A, VAPA, NDN, MED13L, NSDHL, MPO, PPARA, IGFBP3, GJA1, MTRR, PCARE, EGF, LEP, SOD2, TLX3, BRIP1, NCR3, IL4R, SHBG, WWTR1, MAP2K4, GJB6, IL12B
Column: 1471-2105-13-156-S4.xlsx-PubMed_Queried_Diseases-Unnamed_62
Caption: Additional file 4Table S1  Click here for file

Genes (72): CDH2, MYC, PRDX3, NOTCH2, BST1, STAM, ARHGEF3, PTEN, KCNJ6, ADAMTS13, ADIPOQ, POLE, RDH8, ADRB1, APOA2, CCL5, DPP10, ERBB2, HMOX1, NF1, TERT, AGTR1, F3, IL1RN, EGFR, IFNG, CCN2, NDRG1, PEX10, SOD2, CTNNB1, TOPBP1, KRAS, TGFB1, RIMS1, CCL27, NPY, PPA2, CAV3, RBP4, OGG1, CFHR1, INHA, KRIT1, MTOR, UBE3A, ATXN7, GRK1, FKRP, XRCC1, HSD11B1, GCKR, ABCA1, PERP, NECTIN4, IMMP2L, ICAM1, RS1, TGM2, TMEM18, KCNQ2, CRP, ACHE, CCL3, MMP2, COL17A1, IL4, TNFAIP3, MAP2K1, CXCL12, CBS, CYP3A4
Column: 1471-2105-13-156-S4.xlsx-PubMed_Queried_Diseases-Unnamed_63
Caption: Additional file 4Table S1  Click here for file

Genes (76): MARK3, OPA1, PPARG, HLA-DQB1, ABCC1, PITX2, CCNE1, ANGPT1, NOS3, APLN, PRSS8, PAX9, ORM2, POLG, BDNF, TGFB1, MMP9, HOXA9, ALMS1, AURKA, PHF11, BACH2, MTR, TGFBR1, FOXP3, NCOA2, APOA1, APEX1, NPC1, PRKAR1A, RAG1, CNGA1, POMT2, CD59, MT-ND1, MAP2K2, APOA5, ERCC1, XRCC1, GDF15, HHEX, IGF1, CCL2, ADIPOR1, TFF2, LTA, GRIN2A, KCNMB1, COMT, MTHFR, PROP1, ALOX15, SBF2, GCG, CHGA, ITGA4, FLNC, IFNG, CP, IL1A, KIF6, STAT3, HCN2, PHOX2A, ELN, FAS, BARD1, CYP27A1, INHBB, CETP, SLC1A2, PRKAG2, COL4A1, HPSE, RIMS1, S100A1
Column: 1471-2105-13-156-S4.xlsx-PubMed_Queried_Diseases-Unnamed_64
Caption: Additional file 4Table S1  Click here for file

Genes (77): APOA1, ATM, SLC18A2, HLA-DQB1, CAMP, TNNT1, XYLT1, LONP1, FGG, COMT, KIR3DL1, IL5, TLR3, BRD2, VEGFA, BIRC5, ENPEP, IGF1R, MUC1, TGFB1, PDCD1, ANOS1, CTCF, ADRB2, BACE1, PDX1, PKP1, SPI1, CYP19A1, CCL2, CXCL12, IGF1, FOXC2, SELE, GSTM1, XRCC2, SOX10, MFGE8, CYP1A1, MAOB, FOXE1, E2F1, MME, USP26, LIPC, PIK3CA, SLC6A2, MT-ND5, ADIPOQ, STX1A, NOS3, CYP3A5, CYP2D6, TRMO, SCO1, CKM, SHOX, ERBB3, NDRG1, OTC, PHF6, CAV1, NOS2, IL6, HBG1, CYP7A1, TTF1, GCNT2, ICAM1, DSP, IL4, DBP, GRIN1, OPTN, MRE11, TTPA, ARL3
Column: 1471-2105-13-156-S4.xlsx-PubMed_Queried_Diseases-Unnamed_65
Caption: Additional file 4Table S1  Click here for file

Genes (75): SMC1A, JAZF1, FGA, APOA1, COPS4, HTR2A, DRD5, AGT, PTGS2, SOD1, HADHA, RAD52, GSTT1, CCND2, APOE, AREG, CYP2C9, DLD, NEUROD1, APC, CHUK, PIK3CA, ABCG1, ETV1, CXCL8, CCND1, ALOX15, CDKN1A, NDST4, MYH9, PKLR, CIC, PIKFYVE, MSTN, ATIC, PLAT, ITGB1, PRL, IGFBP3, ICAM1, STAT1, CLPP, PTPN22, ULBP3, MDM2, IL1A, NLRP3, OPN1MW, SH2B1, IFNB1, ZBTB14, TAL1, APP, APOA5, PCNT, ACADM, HFE, AURKA, CR1, IGF1, EIF2B5, FZD1, STH, EPHX1, JAK2, PRMT1, CFHR2, AGTR1, KCNJ3, MAG, CXCL10, SEMA4A, TSPAN7, MEF2C, CYSLTR2
Column: 1471-2105-13-156-S4.xlsx-PubMed_Queried_Diseases-Unnamed_66
Caption: Additional file 4Table S1  Click here for file

Genes (71): POLB, ADRA2B, FAM161A, UGT8, ESR1, GCSH, AKR1B1, MUC5AC, PACRG, TGFBR2, FABP5, CCDC190, LRP6, FLNA, ODC1, MMP9, GABRA2, STK32B, TNFRSF1B, NRXN1, VKORC1, PRCD, SHH, DDOST, IKZF1, MMP2, KRAS, TNNT3, HEMGN, PRKCQ, CDK1, SMAD2, CYP1A2, CDK9, SPARC, CXCL10, HLA-DRB1, S100A4, ADAD1, C1QA, FAS, GNB3, CAV1, NOS3, ALX4, CCL2, BRAF, GSTM1, GHRL, BMP4, TGFB1, NIPBL, TPP1, CCR5, GHRH, LIPC, WHRN, KIT, CXCR4, HPSE, ITM2B, MEF2A, SLC26A5, MME, DDX20, TK2, CTLA4, GOLGA2, THADA, CNTNAP2, GABRA5
Column: 1471-2105-13-156-S4.xlsx-PubMed_Queried_Diseases-Unnamed_67
Caption: Additional file 4Table S1  Click here for file

Genes (72): FAS, RAI1, CXCL12, BNIP3, E2F1, GABRA2, TNFAIP3, DHCR24, UBASH3A, GSTM1, PLAU, PTPN1, CYP2E1, CDC7, ERCC2, LARS2, LIG1, TIMP1, ETV4, THADA, SACS, CYP2C9, CYP17A1, CRP, SLC25A4, AKT3, GJA1, ITGB4, IGFBP3, SPG11, AMH, NR2F2, ADAMTS7, TP53, HNF1B, NXNL1, AR, HLA-B, FABP2, IRF1, HFE, AURKA, CLU, ALDH2, ADA, GSTT1, CCKBR, FLT1, CD44, PSEN1, SELE, GABRA4, TYK2, CETP, PTGS2, TPH2, ABCA4, SMC1A, HTRA1, HCN2, IL10, MYH14, NRAS, DLX3, APEX1, PDLIM3, RP1L1, CYP11B2, HBE1, NR1I2, GSTCD, LGALS3
Column: 1471-2105-13-156-S4.xlsx-PubMed_Queried_Diseases-Unnamed_68
Caption: Additional file 4Table S1  Click here for file

Genes (74): SRC, ADIPOR1, NOS2, CD59, FBN2, MAPK14, CD40, LEPR, EPHX1, KCNA1, POLG, PRKACA, FDPS, CCL5, SEMA4A, TNF, SGCG, BACE2, NPR3, IL18, CDC25A, RARB, FASLG, H2AX, HDAC10, TRIM32, APP, FAM161A, NAMPT, CFLAR, TGFB1, MAPK3, MTOR, AMACR, NQO2, IL12B, SOD1, NOD2, AIRE, MAOA, HTR2A, STUB1, GNB3, NEUROG2, SLC6A4, F7, ITLN1, SLC39A4, HTR6, ADRB1, ANO5, CDC123, CCND1, CASP3, USP1, GNE, CETP, PDYN, MPZ, ATM, FGD4, BCL2, ACE, SLC40A1, APOE, FGF2, TBC1D5, PPARG, PTP4A3, EPAS1, HBEGF, ERCC2, BMP7, ATOH7
Column: 1471-2105-13-156-S4.xlsx-PubMed_Queried_Diseases-Unnamed_69
Caption: Additional file 4Table S1  Click here for file

Genes (69): ACE, ALDH18A1, PPARG, ADAMTS10, LCA5, KLK3, MAPK1, UNC5B, CYP17A1, PGC, CETP, HTR2C, APOB, RPA3, MMP14, GCG, CYP4A11, EDNRA, HOXA1, PARK7, KCTD15, RBP3, C5, MBL2, IL13, ICAM1, LEP, HBE1, KCNH2, IL15, COL4A5, BCL2L1, PSENEN, LTA, P2RX7, ATXN10, FGF12, MUC2, TNFSF10, CD274, GJA1, IL10, CXCR4, SLC2A1, RAD51, KITLG, AKR1B1, MYOF, CCL2, SLC4A11, ZNFX1, NOS2, MAOA, CTSH, MAPK14, APOA5, VDR, MTOR, TNNI1, MAPK3, NFKB1, BMP4, MUC5AC, CNGA3, IKBKG, RELN, CYP1A2, STH, NDNF
Column: 1471-2105-13-156-S4.xlsx-PubMed_Queried_Diseases-Unnamed_70
Caption: Additional file 4Table S1  Click here for file

Genes (70): PAWR, KIF5A, PJVK, TP53, IL27, ATR, TERT, CDKN2B, HLA-DRA, MDM2, IL2RA, RB1, ATG16L1, LIPC, NFKB1, GJC3, GNB1, SELE, APOC1, PARP1, FLT1, MLH1, CXCR4, TMX3, IL18, BAX, CYP27B1, HLA-DQB1, DYRK1A, IL10, AGT, RHO, NDP, NDST3, ERCC5, ST7, REV3L, CXCL8, IL1A, MMP9, ADIPOR1, CTLA4, IL33, SIX1, CYP19A1, CAV3, AGER, HLA-B, NOS1, TNFSF10, CYBB, FGF1, SFRP1, KIT, PON1, SSTR1, KLK3, HSPA8, SPG11, ITGB1BP2, ADIPOQ, PTGS2, KCNQ2, HTRA2, HAX1, COL3A1, HLA-DRB1, BBS4, RRM2B, SP1
Column: 1471-2105-13-156-S4.xlsx-PubMed_Queried_Diseases-Unnamed_71
Caption: Additional file 4Table S1  Click here for file

Genes (72): SCNN1G, KIR2DS2, EPM2A, CHIA, UTS2, SQSTM1, TET2, ANKK1, AGTR1, CDHR1, CLU, NFKBIL1, SERPINI1, NCF1, PCNA, PLAU, KRT75, POLG, RPA2, KDR, TEK, PSCA, IL10, PLA2G12A, GSDME, LTA, PCSK9, KCNQ1, CYP19A1, MAPK1, AFF2, INHBA, MSH6, FBXO7, SFPQ, PRDX6, PCSK1, TGM1, DBP, SPP1, IGF2, REG4, TNFRSF11B, CTDP1, SRC, STAT3, IL1RN, XRCC3, PGF, SBDS, HBA1, IGF1, DCX, ATR, SLC9A6, IL2RA, IGF2R, ADRB2, ITPR2, SLC1A1, PAX8, FGF2, FGB, NFKB1, MMP9, HSPB8, VEGFA, BBS1, YWHAE, EGF, ESRRA, CDKN2B
Column: 1471-2105-13-156-S4.xlsx-PubMed_Queried_Diseases-Unnamed_72
Caption: Additional file 4Table S1  Click here for file

Genes (73): HLA-G, IL6R, NOS3, NR3C1, SELE, MMP7, TNFSF12, BEST2, LRRK2, MBNL3, MTHFR, TPMT, BMI1, ERCC3, KCNH2, VEGFA, IL33R, SRR, HDAC1, NFE2L2, PTGS2, CSTB, HP, PCDH19, MSRA, LTA, LOX, RARA, SLC2A1, ESR1, IL1RAPL1, CDKN1B, RBP3, AGTR2, ERBB4, CMA1, GDF3, HLA-DQA1, HRAS, CDKN2A, ALMS1, PICALM, TERT, HSF1, IRS1, DSP, CAV1, GJB2, FCGR2A, HTR2A, TRAF3IP2, CDC123, COL1A2, GCG, PLOD1, TIMP2, EGF, C3, NEFM, SNCA, FGFR1, RELA, ATRX, NTRK2, TAFA1, IL12B, SLC2A12, FGFR2, CXCL12, ACHE, MAPK14, IFNAR1, ABCA3
Column: 1471-2105-13-156-S4.xlsx-PubMed_Queried_Diseases-Unnamed_73
Caption: Additional file 4Table S1  Click here for file

Genes (72): CNP, KIR2DS5, NEFH, TF, CIT, MMP25, NFKB1, TFB1M, AIM2, PTPRC, PARP1, ADRB3, S100A9, SHBG, HMOX1, MT-ATP8, CRYAB, CNTNAP2, PRKCQ, STXBP1, PTPRJ, NME1, RNASET2, IL32, ADIPOQ, CDKN2A, ATM, AIPL1, NPPA, MLH1, IRS1, VCAM1, SCN3A, CD40LG, PRKN, LPIN2, AP1AR, NPPB, DRD2, SCN5A, TNFRSF6B, IFNG, FLT1, SCNN1B, MAPK1, MMP9, ALOX5AP, NOTCH1, TLR4, CREM, PCSK1, ACAN, TIMP3, MAOA, FANCE, ACP5, SCTR, LARGE1, OPN1LW, STAT3, FAS, DAG1, BAX, GRIK5, MTOR, NPY, MAPK3, CRP, APOC2, DCLRE1B, CYP3A4, PARL
Column: 1471-2105-13-156-S4.xlsx-PubMed_Queried_Diseases-Unnamed_74
Caption: Additional file 4Table S1  Click here for file

Genes (74): IGF1, CDHR1, MTHFR, HLA-DQB1, CNR2, ERBB3, CTNNA3, KCNH2, TNFRSF11B, CYP2C9, COG7, PDPN, PDZD7, IL2RA, SERPINB5, LUM, PHRF1, BMP2, CFTR, CHRNA3, CYP2E1, ADIPOR2, IGFBP6, DNMT3B, NOS2, CDKN1A, CNR1, CETP, USP12, SERPINE1, SNX16, TLR1, F12, EGFR, FGB, MAPK1, TPH2, CYP2D6, GRIN2B, CYP2U1, SLC2A1, NEUROD1, ELAVL1, ITGB2, PARP1, TACO1, TARDBP, SPTBN2, DSEL, SPINK1, RETN, KRAS, SRPX2, SSTR2, FGFR1, CYP1B1, HLA-DRB1, CD34, APOB, CRP, CXCL8, FOXP3, IL13, SOST, SIX6, FASLG, NR3C1, BRCA1, CAMK2D, CYP1A2, GCK, FASN, SRD5A3, FHL1
Column: 1471-2105-13-156-S4.xlsx-PubMed_Queried_Diseases-Unnamed_75
Caption: Additional file 4Table S1  Click here for file

Genes (72): CXCL8, SPP1, SERPINE1, C7, MCHR1, FN1, POMT1, HIF1A, IL9, CTF1, MMP1, CMYA5, PSMA6, ATOH7, MAP2K2, LHCGR, ADRA2C, NHLRC1, FZD3, C3, AKT1, EGFR, ACVRL1, GCKR, PAPSS1, NF1, TNNT1, GJA1, CD40LG, TP53, CCR5, POMC, G6PC2, LYRM4, F8, GSTO2, REST, COL2A1, SOX6, IKBKG, KLHL7, ERAP1, LTA, FMR1, TCL1A, AR, CXCL12, MDM4, GALNT1, HLA-A, CXCR4, ALX1, PDZD7, MTOR, CSF2, NLGN4Y, CST3, PRKN, AIRE, CACNA1D, IL18, MMP13, MMP8, OGG1, CCKBR, ALOX12, ERBB2, LEPR, SCNN1A, GSTP1, GDF6, WDR48
Column: 1471-2105-13-156-S4.xlsx-PubMed_Queried_Diseases-Unnamed_76
Caption: Additional file 4Table S1  Click here for file

Genes (71): GSTT1, VDR, REG4, MT-ATP6, IL18, SGCD, RB1, DMD, TERT, LIF, PJVK, CCKAR, RP1L1, FXR1, PAXIP1, CLCNKA, TCAP, TIMP1, LTC4S, MPV17, CHRNA7, FAS, HPRT1, CCL2, LDB3, DLG5, ETFDH, IL1A, APOA1, FSHB, GJA1, FASN, CETP, CDKL5, MAP2K2, C5, ITPR1, PTGS2, EPO, NFKBIA, APOA5, CDKN2B, TACR3, MAPK8, CYP2R1, CSNK2A1, CDKN1B, ERCC1, GSTM1, HECW1, FASLG, MTNR1B, TBXA2R, TP53, ABCC2, ESR1, RAPGEF4, STAT4, KLRF1, CYP1B1, TNFRSF1A, SIRT1, PLA2G6, MMP1, MMP9, CYP3A4, OTX2, GSTP1, TRIM28, H1-3, F13A1
Column: 1471-2105-13-156-S4.xlsx-PubMed_Queried_Diseases-Unnamed_77
Caption: Additional file 4Table S1  Click here for file

Genes (72): MAPK1, NBN, BRCA1, MAPK3, HLA-B, FAS, HBA1, GUCY2D, CR2, TNFRSF11B, CCNY, SLC2A1, GABRA1, ZEB2, RB1, CDK6, SIX3, KLHL7, L2HGDH, KCNE1, FASLG, GSTT1, CRP, CEACAM5, STAT3, CD44, FSHB, SUOX, CCR5, ATRX, IMPG1, CALCA, XRCC1, CYP2E1, CEACAM6, KRT7, OXT, MTM1, CCL2, APEX1, IFNG, PYGM, CD226, ESRRA, DNMT3B, MTR, ESR1, GH1, MC4R, UCP3, SRPX, AR, CSF2, NLGN4X, GSTP1, UNG, FCGR3B, FGF2, RRH, NFKB1, GHRL, GJA4, IRF1, GEMIN5, IL23A, XPA, DBH, IL1RN, FTL, MTOR, ACSL4, MIF
Column: 1471-2105-13-156-S4.xlsx-PubMed_Queried_Diseases-Unnamed_78
Caption: Additional file 4Table S1  Click here for file

Genes (72): MET, CXCL12, ALK, REG4, SPG11, LMO2, HBD, KIR3DS1, CACNA1C, MMP3, INTS12, PDGFRA, ASS1, PUM1, CD226, KCNE2, VDR, SBDS, PRDM2, PON2, VSX2, IL6, LGI4, ADA, CH25H, MCPH1, ITGB3, PITPNM3, ERCC2, KRT83, IFNG, THBS1, IL18, IL1B, BAX, SELP, VEGFA, JUN, NAT2, IL17F, PRB4, MMP9, FRG2, CYP27A1, MMP2, NOS1, SMAD4, KMT2A, LMTK2, COMT, TIMP3, XRCC4, IDH2, GLIS3, HSPA9, IFIH1, LETM1, ALB, CALCRL, HIF1A, BBS1, MTHFR, PARK7, TRAK1, MTRR, FASLG, GJB1, GSS, RET, BRCA1, SELE, SLC22A23
Column: 1471-2105-13-156-S4.xlsx-PubMed_Queried_Diseases-Unnamed_79
Caption: Additional file 4Table S1  Click here for file

Genes (73): NPPA, TRB, EGF, ALG9, FDPS, TEX28, MUC1, SP1, ACP5, HP, MMP3, HRAS, FGFR1OP2, BAK1, PTGIS, SCAP, F5, GCNT1, CBL, SMG1, TGM3, GH1, NR4A2, INSR, DCLRE1C, ACSL4, MMP9, GABRG3, DRD2, VEGFA, MUC2, HLA-A, TREX1, SPP1, TBX5, BBS10, CERKL, NPPB, CFTR, DAB2IP, IL1A, KIF5A, ESR1, AMPD1, HIF1A, LRP6, DNMT1, CCL2, GSTM1, GJB2, VDR, SNTG1, XPA, ERBB3, SYNPO2, GLA, CCN2, TP63, FUS, ABCG2, IGF2, TYMP, CAV3, KEAP1, IL10, NGFR, CASR, HLA-DRB1, PMP22, LEP, DDC, CD4, BCL2L11
Column: 1471-2105-13-156-S4.xlsx-PubMed_Queried_Diseases-Unnamed_80
Caption: Additional file 4Table S1  Click here for file

Genes (72): FTO, NOSTRIN, PRKD1, TGFBR2, GYPA, ABCC9, SLC19A1, CCL11, CYP1A2, WFDC2, CTBP2, SOD2, PDE6B, EP300, TARDBP, ATXN8, PXK, CASR, UCHL1, SMAD7, CDKN2B, TYMS, CMYA5, SPATA7, XRCC1, MMP1, GNB1, OXTR, FOXP3, ITGB3, WNT3, BMP4, IL1R1, BRCA2, GHRH, CADM1, LEP, HNF1A, HLA-DQB1, SYNE2, PSIP1, NGFR, CXCL10, GNPDA2, TRPM7, AMFR, G6PC1, F8, COL1A2, EOMES, DISC1, TNFSF10, IL10, TNFRSF1A, ACSL5, ESR2, FEZ1, HSP90AA1, IRS2, DAPK1, AIMP1, APOB, FMR1, NEB, TLR9, KIT, ADM, TP73, MUC2, PDZD7, ITPR2, UCP3
Column: 1471-2105-13-156-S4.xlsx-PubMed_Queried_Diseases-Unnamed_81
Caption: Additional file 4Table S1  Click here for file

Genes (72): MYBPC2, PIM1, CA2, AANAT, DNM2, SPG7, PNKD, CUL4B, TMEM67, SIM2, NTRK1, RUNX1, MTRR, TP73, VDR, OPA3, HERC2, TIAM1, SH2B3, TNNT2, EGF, CC2D2A, ABCB1, ATP2A2, ST6GALNAC2, CPB2, APOA1, CLPTM1, SOD1, EDN1, SLC1A3, SERPINE1, PYGB, POMT2, XPC, MAOA, GRIN2B, HTR2A, IL16, CHST13, IL1B, IGF1R, TGFB1, TYMS, MAPK14, CYP2J2, TGM2, HMGB1, GALT, COL7A1, STAT5A, HSPA8, ITGB3, TRIM29, IGFBP1, TYRP1, PPARA, STK17B, CCL4, SMAD2, NF2, IL4R, ARL3, ADIPOR2, LOXL1, GAPDH, HLA-G, HBS1L, ADSL, DPYSL2, CYP2A6, CD36
Column: 1471-2105-13-156-S4.xlsx-PubMed_Queried_Diseases-Unnamed_82
Caption: Additional file 4Table S1  Click here for file

Genes (73): HSD17B1, MSH3, HLA-B, GCG, PML, NEGR1, OPA1, ALG6, HAMP, CNNM4, ENO1, MIF, NOS2, F2RL1, LMNA, CLDN16, PRL, MTMR1, IL10, HLA-DRB4, FBN1, CNTF, CNGA3, IL2RA, IL17A, FN1, IL1A, NPY, SPP1, LDLR, GNRH1, CXCR4, NDUFA11, CASP8, EPO, ADIPOQ, TCL1A, MAPK14, XRCC3, POMT1, IGF1, MET, BAX, CYP2D6, CHRNB2, SLC5A8, IL21, SYNE1, CADPS2, SYN2, NDNF, TFAM, ADRB3, VCAN, SYN3, MDM2, TAS2R38, KRIT1, BCL2, ACE, ANAPC13, PCSK1, CCL20, GHR, EWSR1, SCGB1A1, CYP2E1, NFKB1, ALAS2, LEPR, CYP3A4, CSNK2B, APLN
Column: 1471-2105-13-156-S4.xlsx-PubMed_Queried_Diseases-Unnamed_83
Caption: Additional file 4Table S1  Click here for file

Genes (71): CDH3, KIF21A, TGFBR2, ERCC6, DRD4, ABCD2, SYNE3, IL22, HSD11B2, IGFALS, HIBCH, HLA-B, EGF, KCNK18, F2, EFEMP1, MPO, SCN3A, GPT, DNAH5, KIR3DS1, MC4R, DEFB1, BIK, IL1A, PTGS2, PLAU, TLR3, ACE2, CXCL12, MSLN, CEACAM1, ATXN3, ABCB1, NCAM1, MMP3, NKX3-1, DCN, MT-CO2, CGA, PHEX, GTPBP3, KCNC3, TTR, HTR2A, HLA-A, FGF2, INSR, IL1B, MKI67, SYNC, TM7SF3, FANCB, ADAMTS17, VDR, COG4, EDNRA, NTRK1, EPO, POMC, XRCC3, TRIM63, EZH2, CBS, ATF1, LRRK2, DPP4, IL2, TERT, AQP4, TRIM5
Column: 1471-2105-13-156-S4.xlsx-PubMed_Queried_Diseases-Unnamed_84
Caption: Additional file 4Table S1  Click here for file

Genes (71): TCF7, PRND, APOC3, CXCL12, HDAC6, KIR2DL5A, PARP1, CHRM1, TET2, APOC1, IL1R1, TULP1, CYP19A1, ADAMTS10, CTNNB1, MST1R, RELN, CLDN3, LTA, HLA-DRB1, CHRNA4, TNFRSF11B, DTNB, CYP21A2, SUMO4, SLC19A1, PTK2, PNPLA3, IFNG, SOAT1, SMARCAL1, POLI, HLA-DQA1, SLN, NFE2L2, GFAP, KLK4, GUCA1A, CCL24, MUC2, HMGA2, NOS3, GSTT1, TLR2, TUBGCP5, RNASEL, CLCN7, PLAUR, TNFSF13, MYOC, GFM1, IGFBP3, ENO2, WHRN, OSCAR, ACP1, AQP4, POMT1, SNRPN, SPP1, MMP9, GJB6, UBE3A, TGFB1, FBXO32, HGS, ADAR, SLC2A4, CX3CL1, SGCD, PIK3CA
Column: 1471-2105-13-156-S4.xlsx-PubMed_Queried_Diseases-Unnamed_85
Caption: Additional file 4Table S1  Click here for file

Genes (67): MFN2, STIL, SP1, ICOSLG, STAR, HTR3B, PTPN1, GSTM1, SMAD4, NPPB, PIAS3, FADD, ACE, MT-ND2, ADAMTSL4, POLG, ACP1, ACE2, TTR, CAPN1, RAD51D, IL5RA, SHMT1, MT-ND5, IL10, KEAP1, ADIPOR2, EN2, HGF, TRPV4, NOTCH3, HMOX1, ZFYVE26, CRP, FOXG1, PPARD, TTC8, LTA, WT1, GRK1, NR4A3, CXCL8, PLAUR, NODAL, TSGA10, FSHR, CETP, RETN, TNFRSF14, MAPK3, MAP2K1, LEP, MLH1, APOE, CACNA1G, RPA2, SPP1, BRAF, HLA-DRB3, FABP3, SHH, SP7, HNF4A, THRB, HSPA1A, MAPK1, SST
Column: 1471-2105-13-156-S4.xlsx-PubMed_Queried_Diseases-Unnamed_86
Caption: Additional file 4Table S1  Click here for file

Genes (69): CNNM4, ALMS1, VCAM1, PPARA, TP73, USP9Y, LIMK1, TSPAN32, EIF2AK2, LTA, MMP7, GAA, ZNF678, IL2, TGM6, CST3, GABRG2, RDX, MAPK1, ADD1, ITGB3, APOD, CDKN1B, XRCC4, APBB1, MT-CO1, GFER, BEST1, AR, PLAU, NAT2, CD34, GLI3, ROBO3, NOTCH4, KCNQ4, TUFM, COL3A1, MAPK3, GSK3B, CHIT1, MDM2, ESR2, PON1, MFSD8, IK, SLC1A3, HLA-DQB1, GRIA3, HSPB8, SERPINA3, NEUROD1, PTPRC, CHGA, SOS1, TRPM8, LIPE, GABRA3, RAD17, CYP1B1, CEP290, MAPK14, ERCC2, FTO, GC, NOS2, SHBG, MAOB, IGFBP1
Column: 1471-2105-13-156-S4.xlsx-PubMed_Queried_Diseases-Unnamed_87
Caption: Additional file 4Table S1  Click here for file

Genes (71): ADRA2C, ABCA12, LRRK1, TCIRG1, TIMP1, ABCD1, F5, MMP9, HGF, CAV1, XPO1, MIF, CD37, IGFBP3, CACNA1A, FANCL, DUSP6, ADD1, TP53, SERPINF1, NKX2-5, TARDBP, CEP63, NRG1, AHR, AHI1, PMM2, HLA-B, PRAME, GRIN2B, TLR4, BRCA1, GP6, MMP3, SLC30A8, FKBP8, MKKS, GABRB3, IBSP, GHRL, DGUOK, MTMR2, EDN1, TNFRSF11A, AICDA, GATA3, BCL2, CCL2, PON2, CTNNB1, GSTM1, PLS3, NEUROD1, APOC3, IMPDH1, IL18, MC1R, JAK3, BRIP1, PLXDC2, PSORS1C2, CDK5R1, NOS3, MET, SRA1, APOA1, BBS10, PCSK2, ACTN2, CRP, C1QA
Column: 1471-2105-13-156-S4.xlsx-PubMed_Queried_Diseases-Unnamed_88
Caption: Additional file 4Table S1  Click here for file

Genes (72): SLC6A3, IL1B, CX3CR1, CYP21A2, TENT4A, CD3G, FOXC2, STUB1, APLN, TYMP, PGF, F5, COL6A3, GJA1, BACE2, PHGDH, IGF1, ERBB2, SERPINB6, MUC1, FHL1, AGER, VAPB, MSTN, RRAD, APOA1, ANGPT2, CC2D2A, RRM2, IDS, ACADM, SHOX, FMR1, ZBTB38, CYP2E1, TGFB2, IRF1, LPIN1, MLH1, TGFBR1, TFF3, POMC, CCR3, MAPK14, HIF1A, TLR4, GNAQ, GSTT1, S100A9, GRM7, ABL1, HAVCR2, ABCG2, CASP8, PSEN1, ITM2B, KDM5A, CYP1A1, ZP4, TNFSF10, CYBA, PDGFRA, DOC2A, CXCL8, DNMT1, LEP, ARFGEF2, HRAS, CCL2, CD14, E2F1, PTEN
Column: 1471-2105-13-156-S4.xlsx-PubMed_Queried_Diseases-Unnamed_89
Caption: Additional file 4Table S1  Click here for file

Genes (72): PDGFB, YARS1, SSB, CENPW, EPHX1, MYL9, SERPINB5, CDKN2A, BACE1, PECAM1, BRAF, CCND1, NCF1, F2, EDA, BBS4, AIPL1, ASPA, FOXL2, ERCC2, MGMT, CHST11, ACTA2, COL8A2, TNFRSF12A, VDR, MC4R, BRCA2, GAMT, PLAU, SLC12A6, SRD5A3, SRC, CCR9, UCP3, GRIN2A, STAT1, LRPAP1, IGF1, MTCH2, IL3, FAS, ATN1, SELE, IGFBP2, INSIG1, GJA1, CNTNAP2, MMP1, IL23R, MTRR, HLA-DQB1, RARRES2, CTLA4, CCR6, MKI67, DHCR24, CHD8, ANKRD1, CTNND2, HTT, TARDBP, APOA1, IL2RA, HTR2C, NYX, OPA3, PNPO, BSG, LIX1, KAT5, MET
Column: 1471-2105-13-156-S4.xlsx-PubMed_Queried_Diseases-Unnamed_90
Caption: Additional file 4Table S1  Click here for file

Genes (72): CHEK1, JAK2, AHI1, HLA-DRB3, HSD11B1, CAMK1D, IGF1, FABP4, PAFAH1B1, LIG3, MC3R, RUNX2, PTGS2, CASP8, PON1, LDLR, APOE, EPOR, SCNN1A, KCNQ1, SNCG, HTT, GRIK3, SPDEF, SKIC2, PPIA, HFE, CCL26, SNAP25, DEFB4A, KRAS, TNF, SOD2, ESRRA, PRSS2, DPYD, IL1RN, CHRNB2, KIR2DL3, OLR1, ASIP, ALG12, FCGR2B, AREG, GATA6, BLTP1, CNDP1, CYP2B6, GSTT1, CYP1A1, NAT2, SOD1, CABP4, IKBKG, GSTM1, CD14, FGF8, RIMS3, IFNG, JUN, CDKN2B, FGFR1, TP73, PTH, SCNN1B, DRD2, NQO1, NOS2, GLA, AGRP, IL18, ROM1
Column: 1471-2105-13-156-S4.xlsx-PubMed_Queried_Diseases-Unnamed_91
Caption: Additional file 4Table S1  Click here for file

Genes (70): HLA-C, AHI1, CTLA4, NAGS, BCR, UQCRQ, HLA-DQA1, EDN1, CFB, BBS1, RASSF1, HP, MIA, NLRP5, S100A7A, TYMS, HLA-B, KIR2DS2, KRT19, JUN, YARS1, IL1RAPL1, CYP11B2, FBN1, SMARCB1, MED12, LRP2, ADM, HSPA1B, TRIM5, LEP, IRX1, SLC29A1, IL1RN, G6PC2, HSD17B4, TGFB1, SHH, ATP8B1, CYP2D6, KPNA2, PKN1, CASP3, AURKA, ERCC8, APOB, ADORA2A, PTGDS, MC4R, BDNF, SOX1, ADIPOR2, CCL5, ILRUN, PLK1, CFP, NR3C1, PON2, SDHA, HMOX1, GNAS, CST3, GSS, GSTT1, RELN, MKI67, PICALM, ADORA1, SYNC, DPYD
Column: 1471-2105-13-156-S4.xlsx-PubMed_Queried_Diseases-Unnamed_92
Caption: Additional file 4Table S1  Click here for file

Genes (69): GCLM, SCN5A, TNFRSF11B, DLD, LMNA, IGF1, TGFB1, MBL2, EGFR, TH, PLA2G4A, CXCL9, IVD, MSTN, ABCC1, KRT20, ACVRL1, LPL, KIR2DS5, MT-ND1, HLA-A, MMP2, CHI3L1, TWIST1, GSTM1, TLR2, MTHFR, IL2, FGFR3, RECQL4, UGCG, LGR5, CCT5, RFC1, GSTM3, COL17A1, ATXN7, RB1, FCGR3A, ADAM9, DNAH5, STAT3, TLR3, IFNG, MYC, TOP2A, ALAD, HDAC1, TIMP1, CUL4B, EGR1, HPSE, PGM1, SYNM, SYK, BRCA2, ATL1, TAP1, GSTP1, ADD2, C2, EPHX1, COL8A1, F10, NPPB, EIF2AK2, DEFB104A, CRYAB, CHGA
Column: 1471-2105-13-156-S4.xlsx-PubMed_Queried_Diseases-Unnamed_93
Caption: Additional file 4Table S1  Click here for file

Genes (68): EGR1, SHBG, PTGER4, CEACAM5, BLM, IFI30, EPO, KDSR, SPAST, HLA-A, PPARG, MYBPC2, SOD1, RB1, B2M, AP1S1, ATXN3, ABCB1, CCL2, TIMP3, PTCH1, PTGDR2, INS, CRP, MPO, CCR2, NCAPG2, ESR1, MYB, IGFBP3, NOS2, CCT5, HTR1B, SELP, RNF8, HTR1A, TP63, FST, IMPG1, CD40, FGF2, VEGFA, FCGR3B, VDR, TMTC2, KRT24, BAK1, GRIN2B, SPTAN1, PDCD1, A2M, ATP1A2, TFF1, CPQ, NR3C1, IL10, NME1, IGF1, SIRT1, TSNAX, IFNG, GRM6, GGT1, SNAI2, ENPP1, JAK3, GSTT1, KIR2DS2
Column: 1471-2105-13-156-S4.xlsx-PubMed_Queried_Diseases-Unnamed_94
Caption: Additional file 4Table S1  Click here for file

Genes (68): GPX1, TFB2M, CTNNB1, LIPC, BMP4, SPTA1, TNF, COMT, LDLR, SMAD7, PTHLH, CD40, ATXN3, SHBG, CHRNA4, SLC19A1, RAD18, PKD2, GLUD1, NR1I2, IL10, HLA-C, TNFRSF1A, HLA-G, PTGS1, STS, APOA1, CXCR4, ZAP70, RET, SERPINB5, C3, SCGB2A2, POPDC1, NF2, TNFSF12, HSD11B1, CXCL8, TTC8, GSTM3, NEU1, EP300, SLC6A4, SIL1, LAMB2, TF, PAX6, COX4I1, FCN2, SHANK2, VDR, SPARC, MT-ND6, IGFBP1, CLDN4, LOXL1, VCAM1, PLAU, FOXL2, PCM1, DCC, CHRNB2, KIR2DS3, CD44, CYP1A1, S100A12, MYBPC1, HP
Column: 1471-2105-13-156-S4.xlsx-PubMed_Queried_Diseases-Unnamed_95
Caption: Additional file 4Table S1  Click here for file

Genes (72): HLA-A, MAPK14, CD4, BIRC5, RAD23B, THBS1, RASSF1, TP73, CAT, UNG, EIF2B1, CCL20, HP, PDLIM5, RTN3, F2RL1, APP, PLAUR, KCND3, UMODL1, ADRA2B, MYEF2, AXL, ZC3H10, ACMSD, CYP3A5, SOD2, KIR3DL1, GABRB1, ABCD3, MICB, IL36RN, GHRL, SLC22A5, DLGAP2, IL1RN, KRT20, GCH1, CLN5, MUC5AC, ADIPOR1, BRCA2, IFNG, HBE1, IL18, CD59, HMOX1, NR4A2, GNG13, TNNI3K, PDE4D, MC1R, TF, ATG16L1, KCNJ2, GNE, TP63, SPP1, CHI3L1, GSTM3, HLA-B, IL2, SHMT1, CYP19A1, RBP1, MKKS, AKR1B1, FIG4, ID1, PAK3, FKTN, SMAD4
Column: 1471-2105-13-156-S4.xlsx-PubMed_Queried_Diseases-Unnamed_96
Caption: Additional file 4Table S1  Click here for file

Genes (67): NFKBIL1, PON1, RRM1, GAPDH, CREB1, MT-ND4, KLHL9, SLCO1C1, PCBD1, HLA-DQA1, PTPN2, SOX1, CNR1, TNFRSF11B, PPARD, XRCC1, CD1E, SLC11A1, MFN1, PEPD, PLEC, P2RX7, FLVCR1, ILK, APH1A, MTOR, CD36, SLC7A7, CYP1B1, WFS1, PTCH1, HRH3, AGTR1, MFHAS1, CFH, XIAP, RAD50, GNB3, GSTP1, RHOA, CAPN2, ABCD2, FGFR2, SYNGAP1, SNCG, SMARCAL1, CCL17, DEFB1, SLC22A3, SCN9A, PHYH, EGR1, SPP1, NBN, PRODH, MAPK14, ALDH2, TNFRSF1A, VPS54, PEX1, IFNG, REL, SLC30A4, CD27, IRX2, HBB, PLXNA2
Column: 1471-2105-13-156-S4.xlsx-PubMed_Queried_Diseases-Unnamed_97
Caption: Additional file 4Table S1  Click here for file

Genes (70): TLX1, FAS, EZH2, IKBKG, ITGB1, C1QC, CDK1, CRTC2, MC2R, NME1, TYMS, KCNJ10, MAPK1, CD1A, MT-ND1, CYP17A1, NPY1R, BFAR, CD36, ESR1, CCL2, PDX1, RELA, CACNA1A, IL1A, SLC22A5, PTPN11, COPS5, HIF1A, GHSR, TMEM43, IL1B, GLUD2, ZBTB16, COMT, AHNAK, CFH, RAB5A, JAM3, SMPD1, CDKN2B, MPL, IL5, MLH1, RBP4, ARG1, PATZ1, ATM, CRYAA, NAGA, GFAP, F5, TNFSF10, RUNX1, FERMT3, SCMH1, KCNE1, HLA-B, LAMB2, IFNG, COMMD1, ASPM, VEGFA, OPN1SW, SUMO4, ELANE, TPP1, MFN2, HSPA1L, GRIN2A
Column: 1471-2105-13-156-S4.xlsx-PubMed_Queried_Diseases-Unnamed_98
Caption: Additional file 4Table S1  Click here for file

Genes (69): FCGR3A, MEF2C, DNAH17, CEP295, HLA-DPA1, NIPA2, EIF2B2, SERPINE1, NR3C2, EGF, HMOX1, SOD2, CASP8, MSH2, JAK3, PRKCD, BBS9, AKR1B1, RB1, TNFRSF1B, QKI, SCUBE3, SPAST, PLCB2, JPH2, PPARA, NOD1, CRBN, LIG4, TLR4, ERBB2, CTSL, PRKN, TCF4, BMP2, KDR, SOX2, IPO4, RAD51C, VEGFA, FASLG, DRD1, NDUFS8, ASIP, HHEX, GRIA1, CHRNA4, EFHC1, BDNF, POMC, MMP2, GSTM1, AKT1, S100A8, NOTCH4, HLA-DPB1, NOS3, TFPI2, GFAP, SOX17, RHOA, PGR, IL23A, CP, ALOX5, LDLR, CCR3, PROK2, CYP2C9
Column: 1471-2105-13-156-S4.xlsx-PubMed_Queried_Diseases-Unnamed_99
Caption: Additional file 4Table S1  Click here for file

Genes (69): BSN, FGF2, CCR2, PNPO, RASSF1, CYP3A4, CDKAL1, AKR1C3, TLR4, IRF4, MUC6, HMBS, PRKACA, LTBP1, ZNF350, FBXW7, MSRB3, MAPK14, ACTB, FASLG, FGFR2, WNT10B, PARK7, OSM, AGTR2, LIPC, ABCA1, GSTT1, HECA, MAG, IGF2, GRM2, IL12A, TSEN54, KIR2DS4, VCAM1, FERMT1, CNR2, APOH, TIMP3, PAFAH1B1, MTHFR, ADRB2, HBA1, PRMT3, KIT, PEX2, ABCB1, C4B, EIF2B5, NFE2L2, CCNE1, ABCC1, NFKBIA, NIPA1, CLCNKB, INHA, IGF1, HLA-DRB5, NOS2, EFEMP1, MYH7B, XPC, ICAM1, FYN, IL12B, FOXE3, SELP, STK11
Column: 1471-2105-13-156-S4.xlsx-PubMed_Queried_Diseases-Unnamed_100
Caption: Additional file 4Table S1  Click here for file

Paper: PMC3472228 (part 3 of 3)
